Paper: PMC10123531 (part 3 of 9)
Gene lists read by software from the paper's tables and supplementary files (Rummagene). Names were converted to human gene symbols, whatever the organism studied; row order is not kept.

Column: NIHMS1874945-supplement-Table_S3.xlsx-BCATPeaks_CommoninWTandKO-Gene_Name
Caption: of peaks with TCF or SOX motifs. See also Figure S2, Tables S2 and **S3**
Genes (1910): CLEC3A, HINT1, SLC38A8, COL27A1, KCTD8, NRBP1, FNIP2, POSTN, ITCH, ARHGEF3, PKD1L3, CAMK1D, DMRT1, DNASE1L3, IL12RB2, IZUMO3, TET1, SPRY2, ZDBF2, PDE2A, PDZRN4, SASH1, MGAT4C, HSPG2, CNGA3, ADRA1A, CFAP77, XPNPEP1, RANBP3L, HNRNPA3, SLC25A13, CDK6, EPRS1, CTNND2, ARID5B, CSPP1, ACSL3, MAP9, RCBTB2, KIAA0040, ATP1B1, ZPLD1, CADM1, EFCAB5, TLE6, E2F6, PKN2, RAP1GAP, GABRA2, DLC1, SLITRK6, SLCO1A2, NDFIP1, TBX15, HCCS, KCNE2, LGALSL, SLF2, ITGBL1, TBC1D32, FREM2, TPK1, GPR39, TXNDC8, NECTIN3, ASTN1, LAMA1, DNAJB6, CTDSPL, NAB1, SPATA22, MAGEB5, LARGE2, GSE1, CNTN5, GPR176, ASCC3, MYT1L, CAMK2D, GLDN, FRMPD4, MT1HL1, ZNF669, TNFSF8, SOD3, RNF8, XKR3, TMCO5A, USP37, CA8, FAM78B, RNF213, SAMD5, FAM47A, ANGPT2, SMARCA1, PRPS1L1, MAL2, EML1, THUMPD2, MAP1LC3C, TREH, SH3GL2, LHFPL3, ROR2, LRIG3, GPR149, H2BC12L, LPP, MKX, DAB2IP, CSNK1E, CDAN1, ARMH3, TNFRSF9, LRIG1, ALKAL1, AP4S1, TLR4, DMRT2, RAB18, AOPEP, ADAM19, DET1, FN1, RIPOR2, ALCAM, FEZ1, ERCC4, TES, LHX8, TP53BP1, AIG1, GALNT10, STOX2, CAPN13, PHETA1, CLEC19A, KIF2B, SIPA1L2, TMEM135, RHOB, HSP90AA1, RYBP, CCNF, RFC3, KLF12, ANO5, NDRG2, LRP2BP, FAM13A, CFAP299, RANBP3, SLC30A10, SLC1A2, LMNTD1, USP2, ITGA6, MAGED1, ZIC3, CCDC63, FOXN3, SLC22A23, SAYSD1, SYT6, KNOP1, ZC3H12C, PCDHGC4, LRRTM4, DIPK2B, PCSK2, TPBG, CCM2, TCF20, LRRC7, FLNB, FUT9, SHISAL2B, CCDC57, IFNB1, IGFL1, LEPROT, SLCO2A1, ZNF280D, PDE8B, KLHL13, ELMOD2, ARMH1, S100A10, STC1, UNC5D, APELA, KHDRBS3, KIF13B, ZNF292, MATCAP2, MTRES1, PCDH7, AXIN2, HHAT, UGT2B15, PLAC8L1, CNTNAP5, CCL26, OR52A5, TTLL2, DMXL1, USP54, CD244, RXFP2, PPARGC1A, SHC3, H6PD, MACF1, RPL38, ATM, DUSP29, TRMT5, MTHFD2L, RFTN1, CCDC112, CLDN24, STXBP6, CFAP221, SPATA13, IMPG2, PRAG1, DEFB132, PHF8, PDCD1LG2, GLRA2, DCC, BTBD3, SNX7, NTMT1, LTA4H, YPEL2, ARL6IP6, PIK3C2B, TMEM158, SERPINE2, RBPJ, NEK7, MIS18BP1, TEX47, OCLN, DGKD, PGAP2, BCAS2, SLC14A2, SLC71A1, MUC7, MACO1, NSUN2, CDH18, MAP4K5, NCR1, FZD5, NHERF1, PAX1, MACROH2A2, NXPH1, SESN1, MAGEB16, VSTM5, SAXO1, HPGDS, CNGA4, NEMF, SYNPO2, KCNN2, ZCCHC2, MITF, POMT2, SERP2, LBR, SHLD1, PTPRZ1, KIF16B, RRAGC, PALB2, FBXW12, ZNF608, C19orf25, GJA5, CDC42EP3, LYZL1, MYLK4, SP9, BRS3, SNX2, SIPA1L1, BUB3, MIER3, ECT2, CNGA1, GABRB3, DHFR2, STX17, NXPH2, ADH1B, GNA14, WASHC3, SELENOF, FTH1, KIF2A, LEFTY2, PAPPA2, CASK, SEMA3F, BCL2L14, DSG1, EPHX1, HLA-DPA1, RESF1, ADGRG2, TMEM263, MRPL33, ADTRP, ADGRL2, SS18, RTN4RL2, SCGN, PRDM5, RBM46, MYO1B, CDK14, LHFPL2, FAR1, STPG2, TAS2R39, TMCC1, CD53, TAB2, WWOX, EEA1, INPP4B, NTMT2, TLK2, ARRDC3, PLCZ1, PKM, NBAS, CWC22, REG1B, E2F7, ALG9, C6, KRTDAP, TLE3, ZNF831, PLCB4, EIF3J, TRIB1, SMC3, MID2, SLC2A1, AKIRIN1, PCLO, XYLT1, SEMA3A, SCN5A, USP24, TRIM29, STEAP4, CCDC138, PODXL, KIAA1671, TECRL, DYNC1LI1, HABP2, IVL, PDS5B, TUSC1, LUZP2, MBNL2, GDF11, DCAF8L1, DEFB112, SLC40A1, DPY19L1, TMEM132E, ZBTB8B, PSKH2, LRRC43, CNBD1, PKIA, CATSPER3, MAP3K8, ETFB, GPAT3, FRZB, CHSY3, EIF2AK3, RFX3, LNX2, HMGN5, UNC80, WDR25, TEN1, WFDC1, LGSN, DPYS, ZNF395, ZFYVE9, ELAVL2, VEGFA, TFPI, PMP2, NCAM1, NECTIN1, CCDC71L, TCF7L2, PDE11A, AMD1, MDFI, HS3ST1, STARD4, SLC24A2, CHST6, CIP2A, C18orf63, PIPOX, MINDY3, UBE2E3, GAB2, PRIMA1, XKR7, SMAD2, DYNLT5, XKR4, CCDC85C, CTAGE1, A2ML1, RUNX2, PSMA1, APOLD1, LRPPRC, DTNBP1, HMCN1, DOCK8, GPAM, SPINT3, CALD1, CHCHD6, PPP1R9A, SLC6A14, GCNT1, ST8SIA5, SPOCK3, PXDN, JHY, COL26A1, FAM25A, ATXN7L1, ROBO1, ATF7IP2, PACSIN1, TAFA2, HS6ST1, ST6GALNAC3, CEP128, CPM, SLC41A3, NTF3, NIPAL2, EPGN, MSRB3, RNF128, FOXQ1, CCSER2, SUCLG1, PIGU, NGF, NPY4R2, HEXB, ALDH8A1, CDC40, EPHA2, CFLAR, C9orf57, F13A1, PHLDA1, NRP1, VEGFC, WASF1, BCAT1, GALR1, NARS2, DNAJC10, PIGV, LBH, C9orf72, PDSS1, EDNRB, ALDH1B1, C12orf42, GAD2, C8B, MAPK13, HTR1B, EPHA7, SH3YL1, SHISA2, SLC13A3, H2BC17, NPAS3, RIN2, MIXL1, TNFRSF19, PAG1, ATPAF2, ZC4H2, SH3TC2, TRMT44, CDH8, TLE4, STX18, CFAP54, VN1R5, CYP2B6, CP, CDK5RAP2, SLC8A1, MTA3, PFDN4, ERG, TRAPPC8, LPIN1, BLVRA, PSIP1, NFU1, ZBTB10, SYTL3, KCNJ6, CLEC3B, GADD45A, MAPK4, RALYL, HP, GRIN2B, GFM2, GLCCI1, FGF12, CTSO, LMF1, SWT1, SEC22A, SARAF, OLFM4, RPS4Y1, PKHD1, WWC1, RNF169, RUVBL1, SOX17, GUCY1A1, GLDC, RASGEF1B, CCDC90B, RPTOR, KCNV1, KIAA1614, LGI1, ANXA1, CDH20, ANK2, BAMBI, GRAMD2B, WIPF3, SNX16, SLC6A7, ING1, HCN1, SDK2, ELMO1, CRIPTO, TJP1, CDC42EP1, TMEM164, EFNB2, SLIT3, PDGFRL, RSKR, PGAP1, TRPM3, EIPR1, FLVCR1, DCDC1, SOX5, CLIP4, ROBO3, WDR48, RBX1, SERINC5, SLC37A3, FH, FLRT3, STXBP2, RNASE1, RCAN2, ARL4A, EVX1, MICU1, SOX14, NANOS1, MARCKS, PBX1, SLITRK1, TACR1, C10orf90, SEC14L5, MAFB, ARHGAP29, ARHGAP15, TYRP1, FZD1, ZNF507, DCAF4L2, ASB9, SPATA31D1, SHISA9, SFXN2, CALCR, RGS17, SPANXN1, RREB1, PLAUR, CYRIA, TANK, NAALADL2, TREML4, CAST, FAM149A, PUM1, RAG2, ARHGAP18, SMAD7, CBLB, KCNG1, EXT1, R3HDM2, KCNK12, ENOX1, INSC, SLC4A2, DIPK2A, MAP3K12, CTIF, CXCR4, UBE2U, PON3, ABRA, TIMP3, SHROOM4, RHOBTB3, C10orf105, CYTH3, RGS9BP, FST, ESR1, GDF10, WARS1, HYI, FTMT, SLC16A7, JAZF1, NEXN, BLMH, GABRG1, LEMD3, PRSS23, SEMA3E, ODF2L, PMAIP1, ADAM11, SSPN, SLCO4C1, NODAL, MTMR2, SLC6A20, EBF2, UGT2A3, CLTC, PCTP, TYRO3, CCDC60, PPP4R2, TXN2, NRP2, ABCA9, CALN1, AGTR1, PLCH1, TADA2A, MGST1, SIX4, ST6GAL2, ENPEP, CLNK, OLFML3, FHDC1, SMYD2, ZNF431, PLPP7, SCAPER, METTL22, ACTL8, KEL, TMEM132D, TANC1, RXFP3, NAV3, FOXO3, EED, CERKL, ZNF670, RDH14, ATP11B, CCDC149, RHOA, FOXP1, ALDH1A3, SOWAHB, TNIK, CAPZA3, COL19A1, ANO2, MRPL46, CMTR1, NRSN1, TRPM1, JADE1, ODAD1, GPC5, BDNF, PDE4D, ORAI2, MRPL15, ANKRD31, CPXCR1, SEMA6D, PRSS16, KRTAP5-9, PDK4, GC, DTNA, FAM167A, BMERB1, REEP1, TESPA1, UNC79, SLN, CFAP410, GMCL1, RASSF10, CCNG2, EPC2, GLRX3, RASL12, RFFL, JAK1, OLFM3, COL25A1, NPFFR2, ABCC1, AKAP6, NOG, ITM2C, FBXO4, NEDD9, OTOG, BEND5, TRAF6, WSCD2, MAPK10, CYP2A13, CSMD1, GABRB2, PAMR1, MYBPC1, HRH2, LRRN1, BANK1, MEPE, LYL1, ZNF169, CTNNBIP1, CCZ1B, CPZ, TRIM8, TMEM100, TET2, PYHIN1, TDRP, MEF2C, ATG4C, VAMP8, KLHL38, GAPVD1, TRIM24, PRR16, P2RY1, PACC1, TBC1D21, KCNF1, PRKD1, KYNU, LRRN3, KLHL14, ETV4, LCORL, GCKR, RPS14, CLGN, ARHGAP42, ZDHHC6, ZNF76, ZBTB17, RAP1A, SNX3, RIT2, KDM1B, DENND1B, BCKDHB, PIAS1, KCNH7, MEP1A, CLDN23, CUEDC2, FRMD4A, ANKRD7, ZMAT4, IL17RD, MED17, UQCRHL, LIN54, TMEM260, MILR1, ZNF564, NRXN1, PSMG1, SCN10A, VDAC2, PITX2, PIP5K1B, PYDC2, HERC3, ACKR3, NHLH2, BLCAP, SLC39A11, SEZ6, E2F8, IZUMO1R, IFNG, DSCAML1, SH2D4B, PRDX1, RPAIN, SELENOT, SPINK5, SLC1A1, ZAP70, NEU3, FGF20, RSPH1, DCUN1D1, NHSL1, POU3F1, LONRF3, MC4R, AFAP1, ANKFN1, NRGN, CDH23, SMAD9, ZC3H15, FAR2, ZNF326, CCKBR, APOB, LRATD1, LAPTM4A, ZNRF3, ADD3, NEK10, TBCA, NKAIN2, IGSF11, NPBWR1, TMTC2, DUSP26, TNFRSF11A, LRRC17, EDAR, PHIP, CREB3L2, EXOC7, GBX2, INPP4A, TP63, TGFBR1, CLVS1, RRBP1, GSK3B, KCNA5, LMO7, PCDH11X, NR1H4, RIOX2, ST8SIA4, KCTD15, RAP1GAP2, DFFA, DGKB, RETREG1, ST18, RASA2, GAL, TSPAN3, RAB2A, DNAJC13, MYSM1, SAA1, RNF112, EPHA4, GATA4, TMPRSS11E, EDA, LAIR1, CXCL5, TMEM181, PLEKHA6, RPL22L1, ERICH2, RIN3, MAP6, GALNT17, MSH6, PRRT1, RELL1, MYO18A, TPH2, RSU1, KIF4B, GSG1L2, CEP120, RP1, OR9Q1, TMEM178B, UGCG, C16orf82, NDUFAF5, SLC32A1, ST3GAL1, TARBP1, ARPP21, PGM1, PGM3, PAFAH2, THAP2, CTSE, TMEM229A, CEL, LRP1B, ZFX, NCOA6, BMF, UTY, EPB41L2, RYR2, UMPS, TACC1, SLC30A1, DEFA6, SLC39A8, PLPP4, ELL2, SPPL3, ST3GAL2, ARFGEF2, LYPD1, PTEN, TNC, GDPD5, PPP1R2, TMEM215, PPP1R2B, PPP1R16B, GCNT2, PLXNC1, KIAA0825, NMNAT2, PDE4B, MDGA2, DUSP10, FXYD2, SREBF1, CXXC5, POM121L12, PYGO1, TTC29, FURIN, TIAM1, MMP16, ARV1, PLXNA4, SLC7A14, EIF4EBP1, TXNDC5, ACVR1C, KANK1, ITSN1, CDK8, GNGT2, FLT1, YOD1, ANAPC7, RBM43, PI15, CEP112, PRELP, SLC9A9, DNAJB2, LYPD6B, PLXNA2, JAKMIP2, MLXIPL, LYRM4, SYCE1L, SH3BP4, DYNLRB2, PRRC1, SLC4A4, SLC1A3, ZNF827, H3-5, STARD13, CDH22, OTOL1, IL20RA, RD3, PIK3R4, LIN28A, RHBDL2, ADGRL1, NOL4, SIM1, SRPK2, ZNF518B, TSHZ2, CYP26B1, MGST2, C16orf46, JDP2, LRRC4C, COL21A1, ANXA10, TRIM44, MCC, EOMES, PRTG, OSBP2, PAIP1, PIK3C2A, FSCN1, CGGBP1, TRAK2, LNPK, GRIP1, SVIL, PTPRD, NR3C2, HPS1, TAS2R1, PPP4R3A, IQGAP2, RPS29, FIGN, TRIL, MSANTD1, RPS13, PPP1R17, CABLES1, SIGIRR, HMGCS1, CORO2B, SORBS1, CDH12, DMD, TGFBR3, ALDH1A2, MAB21L2, PCDH8, PNLDC1, FABP5, KDR, ARL14EP, CAPN11, HTR1F, RAPGEF4, BRD4, NDUFA7, XIRP2, CACHD1, OCSTAMP, PBDC1, TAL2, PRR5L, HTATIP2, SV2B, GNAI2, APOA2, MFHAS1, KCNMB2, ADAMTS18, SEMA3C, MB21D2, OR5T1, ETV5, PDLIM1, CFAP61, CNDP2, ELAVL4, GALNT14, HHEX, C1orf21, TMEM114, TMSB4Y, NSG2, SORBS2, LHFPL6, HTR4, SEL1L, SKA1, TMEM160, MAP3K7, BBS10, OR6X1, TSPYL5, SBK2, PREX1, PGRMC2, SELL, CCND2, DUSP5, NPY, TCF7, ADRA2C, H4C16, ADAR, ARAP2, PAX7, SLC29A1, TOGARAM1, PIK3R1, MAP3K13, ZFP64, KBTBD13, TNFSF18, ADCK1, MGAM, SERPINB8, CLIC5, FOXO6, FAM3C, AFM, HDIP1, SNX9, TPGS1, SBK1, AACS, DLG1, GOSR2, TKTL2, PARD3, EVC, PPP1R12B, PPFIBP2, AKAP19, ADAMTS17, NKAIN3, DDX10, ARHGAP31, RNF208, LRRC8D, DST, DPP10, DMAC1, GRM5, SORCS1, NRG1, ARL5B, DUSP6, TENM2, CAMK1G, YTHDC2, SAG, CKS2, C4orf33, SPRED1, RARB, SYT16, SPARCL1, URM1, JMJD1C, RBM45, ACO1, ULK4, PRMT2IP, FOLH1, SEC24B, HTR1A, QSOX1, PCDH15, PHTF2, CSNK1G3, ZC3H11D, CLRN3, LINGO2, GYPA, RYR3, C18orf54, MBNL1, GOLGA7B, ANO4, HAPLN1, DRD1, PABPC5, GREB1, ACKR5, POU3F4, HERPUD2, SPRED2, FGFR4, SMARCE1, PTBP2, LIFR, RAB27B, SPANXN3, GMFB, CABP7, CPD, REG3G, ENTPD1, PARL, PIRT, EXOC6, CADPS, FBXO5, YAF2, FSHR, CDCA8, FGF9, NDUFB4, DENND2C, CSNK1A1L, LAMC2, SNRPN, TMEM200A, ERVH48-1, OXCT1, SVEP1, BTBD9, TLE1, CYSTM1, UNC13B, HIGD1A, RASEF, FIP1L1, DMBT1, B3GNT5, MCM6, ERICH3, PARK7, MMAA, ANKRD50, PLAU, KLF5, IGF2BP1, PRG4, MEI4, PIEZO2, GLT1D1, SARNP, ABCB11, MTSS1, COX11, TMEM59L, TMEM131, FAM222A, C14orf93, ARSB, CHM, NOX4, MRC2, FAM161A, CFHR2, ZDHHC17, ACVR1, TSPAN7, NELL1, TDRD15, TRIP4, TIPE3, FYN, DIO2, FOXP2, KANSL1L, TRPA1, NSMAF, RIMS1, HDAC9, SEPSECS, TSPYL6, TNMD, DAAM1, OTOGL, FRMD4B, KCNU1, FKBP4, FOXB1, PDE9A, EHHADH, THNSL2, IPO5, TNP1, S1PR3, SULF1, FAM163A, RSPO4, KAZN, HGD, MIOS, CNTN4, EXTL2, ELOVL7, C8orf58, LMAN1, TRIB2, SLC60A1, PDCD6IP, NXT2, AFP, AUTS2, EDEM3, CDH13, RXFP1, RGS18, CLEC14A, SLC4A8, CASP7, EMSY, SMPX, ARHGEF16, LBP, SMARCA2, RAB28, MAGEB10, GPR139, KLHL4, APBA1, ARB2A, RNF146, OPTN, MTNR1B, PTN, CDH2, NPAS1, MRPS30, SH2D1B, YAE1, PUM3, CDCA7L, CLMN, CD180, BCHE, SC5D, MEOX1, POU4F1, TEX13C, CNTNAP4, OR56B4, SLC35F4, ZBTB12, CCDC179, TFRC, GPR141, ITGA1, CER1, THG1L, RGS6, SDC1, ZBTB7C, CCDC198, PBOV1, RNGTT, NMUR2, STAG1, SNX24, BTF3, SLC2A11, APP, NIPBL, ANXA6, MREG, ESRRG, ZSWIM6, ZNF18, FHIT, ENDOV, TEX15, ZNF704, ARHGAP24, FNDC3B, MRPS23, DOCK9, LTBP1, FBXL14, THSD7A, ROR1, PRSS48, KRT35, KHDRBS2, LAMA3, MSX2, CACNA2D1, TLR5, TREM2, ADGRG7, SESN3, CRTC3, COL11A1, NEDD1, CCDC174, GRHL3, HIF1AN, RPA4, PPP2R3A, DOK5, GPR12, DNAH6, PCDH10, HNF4G, OMA1, DLG2, SATB2, TAC4, FOXK1, NLGN1, PPP2R2B, PIK3C2G, GRIN2A, VSNL1, IDH2, DMRTA2, GNPDA2, ST8SIA2, EYA4, IL15, ATP7B, PTK7, CLCN5, PLXNA1, FAM47B, GYS2, WDR70, KLF4, GRIK2, DNAH5, MACROD2, MAN1A2, ODAD2, ZFPM2, HCRTR2, ANKDD1B, PDHA2, GULP1, PHLDB1, B3GNT2, MED13L, EPHA3, DCLK2, GPRIN3, MYCL, ARX, SMIM21, RTL4, RAD51B, CD200, MCF2L, SLC35F3, GREB1L, FSTL4, WNT3, PDE3A, B3GAT2, PDZD8, NAA30, FGF17, RTL3, EGFLAM, SHCBP1L, FAM110C, GPR82, LSM3, UMODL1, SLC35H1, TLK1, YPEL5, TNFAIP8, SH2D4A, HAS2, SUGCT, MYRIP, HSD3B2, PHF3, AMBRA1, BARHL1, WSCD1, EPHB1, SERTAD2, BMP2, SUV39H2, NLRP1, CDH6, ZBTB20, BTN2A2, PRR20B, RSAD2, AASDH, PDHB, ATP1A1, SP4, SNX19, CDH11, RFC1, PTPN13, PRKCE, MYF5, GZMA, ACTL7B, PRDM2, SYNPR, KDM4C, SSX2IP, CXCL12, ACTR1B, RAB5C, CPN2, IL20RB, EYS, ZNF730, LGALS12, ADRB2, TFDP3, TMEM40, MED12L, VENTX, CLEC18B, REG3A, GRM3, LARGE1, PIP4K2A, OSR1, TRIM33, KITLG, FBXO33, STAT1, CPLX2, FLVCR2, MED13, SP7, KATNAL1, CD300E, EFCAB8, ITSN2, GAREM1, INSM1, ZSWIM5, DCN, POU5F1B, KIAA1217, PIM1, HSD17B4, STK31, ANP32A, UPRT, METTL4, ZNF207, DAPK1, CASP6, SATB1, GPC4, ERG28, TKT, ZNF185, RBM20, CDH9, LRFN5, SHF, BICD1, IL1R1, SDK1, CRHR1, CBLN2, LGR5, STX8, SYT4, PAQR8, AGPAT4, DERA, DDX18, SREK1IP1, MBL2, CTLA4, SMAP2, CAPZA2, CAMK2G, GLP2R, PAM, RNASE9, CLEC7A, DACH1, PRICKLE1, CST1, KLF13, KRAS, GSDMC, ANKRD30B, TRPS1, SORL1, CDKN2B, BHLHE22, DDIT4, C20orf204, VPS36, NAV1, AKR1D1, ACTRT1, NRG2, ZP4, REV1, GLI2, CCDC93, NR3C1, EIF4G3, POU2F1, INMT, ZNF648, VCX2, NEGR1, USP10, LMX1A, ELF2, CIROP, ELOVL6, OR10AD1, KL, SLC10A2, TMEM131L, FEZF2, CDC50B, TEX51, VCAN, MLLT10, GCOM1, FAT1, GARIN6, GRIA1, CCDC85A, MFGE8, SDC2, ATP5MC3, RORA, NTM, PIK3C3, ETNPPL, KCNIP4, EPC1, FSBP, TBX3, MTDH, ST3GAL4, SLCO3A1, S100A6, TOB1, CST5, KBTBD2, HACE1, UNC93A, NDUFV3, NRXN3, AHI1, SPRR2D, SP8, CFAP90, BLTP1, RELN, HAS3, VAV3, CSF1R, TFAP2A, SUCNR1, DAP, MMRN1, ALPK1, MAP3K20, GABRP, FGF14, DAB1, USP46, NTN4, ADAD1, NECAB1, SLC5A8, ACVR2A, TSKU, SEMA5B, FAT3, PRELID2, NRROS, SCAF4, PGCKA1, PLCXD3, TANGO6, ANKS1B, NEBL, ZBTB16, CEP152, PEX5L, VWC2L, SCEL, THSD7B, RCHY1, AKR1E2, IL2RA, MATN2, PTPRO, CARMIL1, EIF4ENIF1, INO80C, ENTHD1, GJA1, CCDC117, CCDC196, TGFB2, ADAMTS20, KRR1, ETV6, SH3RF1, SAXO2, FOXC1, EFNA5, ZNRF4, AHDC1, SYNJ1, AAAS, SNTG1, PTPRK, RBFOX1, RNLS, TNS3, BACE1, LRP12, MRPL32, NKX2-3, HMGCR, FRMD1, KCNIP1, MYEOV, CDCA2, PLEKHG7, SPP1, LYRM9, HOXB1, RBM47, RAB12, MTMR12, KLF6, TMPRSS11B, HECW2, BLTP3B, ATP9A, CROCC2, SLC6A15, IL26, ITGB1, EDIL3, GPD2, LMX1B, SULF2, TRMT9B, ZSWIM2, NKIRAS2, DEPDC4, NFASC, QPCT, KCNV2, LEKR1, OTX2, TMTC1, SAMD4A, SYT10, MYO3B, CSMD3, ALDH1A1, ALX1, CCDC12, MTUS1, ATP2A2, NUP35, FAM180A, EIF4A2, ALDH3A2, ANKRD13A, CAMKK2, TWIST1, MAF, BNIP2, JARID2, EYA2, RBFOX2, APCDD1, NFIB, ASIC2, TSPAN12, GPATCH11, DNMT3A, FBLN1, TMPRSS5, NR2C1, MYH11, GSN, PALLD, CCDC185, PHLDB2, BRI3, VWC2, MBNL3, CELF2, FBXW7, MRPS11, CIMIP4, KCNK1, WDR64, GORAB, PRKCQ, GPM6A, NDST4, ACTN4, SLC35F2, CYP3A43, HDGF, SLC39A10, NEK2, CTNNB1, RNF220, TUBA1C, ZNF626, AJAP1, JAKMIP1, PSD3, CASD1, STMN2, CYP19A1, PLAC1, TIFAB, VPS50, STARD9, MLIP, APLF, RGMB, BMPER, CPEB4, CD28, E2F3, ANKRD6, SLC30A8, TXNL4B, CLINT1, HMGA2, ERVMER34-1, RASSF8, PRDM1, LHX9, FCRLB, IDO2, ABCA13, OSBPL5, CUBN, TTC1, NPC1, RAD51AP2, ATOH1, NOVA1, PRKAG2, ARL4D, ITGA4, RGS5, OR6F1, KLF7, FLRT1, STUM, DNTT, FBXL4, DCTD, BCL6, TENM4

Column: NIHMS1874945-supplement-Table_S5.xlsx-D0TCF7-Gene_Name
Caption: Model of SOX2 and WNT/β-catenin interactions during NMP specification. See also Figure S6 and **Table S5**
Genes (62): BAHCC1, SAMD5, NRBP1, CCND1, PPP1R17, ZNRF3, FNDC3A, AXIN2, STXBP2, EIF2B4, TACC1, SP9, TBXT, LRRN2, SLC35F3, SOX17, TCF7, CUEDC2, NTMT1, CPPED1, CDX2, HOXB6, SP8, PSD3, FBLN1, TCF7L2, BHLHA9, CTIF, NDNF, ARPP19, PAX2, ICOS, TCF4, LRFN5, PHLDA1, MSX1, TRABD2A, HOXA1, TUBGCP5, GABRB2, MYRIP, GIMAP5, LARGE2, GHRHR, SSR2, ISM2, SPACA3, HINT3, EEF1D, CYP2S1, FBXO32, ZNF503, BOLA3, ZNF703, SP5, YWHAQ, POC1B, LGR5, CYB5R4, IER5L, SOX14, CREB5

Column: NIHMS1874945-supplement-Table_S5.xlsx-D3TCF7-Gene_Name
Caption: Model of SOX2 and WNT/β-catenin interactions during NMP specification. See also Figure S6 and **Table S5**
Genes (1320): DLC1, LYZL1, ZAP70, IHH, CUEDC1, MPPED2, STK31, SLC16A11, PTPRT, CDH9, GRHL3, POM121L12, SEMA3E, CADM2, PRAC1, SOCS1, RPS13, KIF21B, PRPF40B, AP2S1, CEP112, KLHDC7A, PITX2, ATPSCKMT, PRPF8, CCBE1, ABCC4, GPD2, SPG7, SHISA9, VWC2, SERINC5, APTX, KHDRBS2, NRXN3, NEGR1, TMEM192, UBE2I, LMAN1, RGS10, CRIM1, LYPD6B, SLC13A3, CHD6, BMPR2, NDRG3, APLNR, POU3F1, TRAF6, CXADR, IL17RD, IRX5, BMP7, CXXC5, MAP4, ANXA1, SPOCK3, GBX2, KCNJ5, NHSL3, PNLIP, NAV2, WIPF3, YTHDC2, VWC2L, ARHGAP24, SP7, CSMD1, HERC3, CPEB2, E2F6, EFCAB11, RPTOR, ZNF644, VGLL3, MROH1, GNB1, IER5, GRIK2, GLT1D1, CENPO, SLC5A8, TTC39B, FRMD1, GPR82, PAX9, C8B, PLEKHG3, KRT9, ANKRD44, MYT1L, CHSY3, DEFA5, ZNF814, EMX2, HCN1, SLC32A1, ITGBL1, HUNK, ZSCAN9, ELF2, REG3A, ZNF385B, NTMT2, NABP1, DIO2, DRD5, PDE9A, ALDH3A2, TBXT, MYRIP, NODAL, ROR2, PPP2R2B, KYNU, COG1, GPR19, BARHL1, PIGM, RXFP2, CDH18, SLC7A5, ABLIM2, ESRRG, HNRNPUL1, NRIP1, VPS54, FOXB1, NRBP1, COL4A2, NMS, DHFR2, IKBKE, CLCN5, AKR1D1, RCAN2, MRO, CAMTA1, ACTRT1, HOXB6, PSD3, PDE2A, TTLL4, KLHL26, RBPMS, CATSPER3, CRMP1, FAM204A, RCBTB2, CD200, EIF2AK1, SP9, NDUFV2, LRRC55, CYP2S1, THEM4, EXT1, AAAS, PNPLA1, PSMG1, TENM4, RHOU, CSNK1E, FAM3C, B3GNT5, SNX24, BCL9L, NFIB, TAAR2, ABRA, ANKRD13A, FRZB, ADRA1A, NUP160, PLXNA1, CCDC88A, MMAA, CLCN4, COX6B1, MIS18BP1, ABCD2, TCF4, ARID5B, FMOD, SNX19, PDLIM1, BIRC6, GFRAL, SKA1, TUBB2A, TDRD15, TLE1, SPINT3, TLE4, MTPN, SPTB, FRMD4B, GCNT1, HINT3, ANKRD55, MMRN1, ODF1, MTCL1, KCNV2, SMAD5, ACVR1C, WBP1L, FYB2, ALCAM, DEPDC1B, CTIF, LMF1, FOXP1, OPRM1, NRGN, SLCO2A1, TSKU, IQSEC2, PLAGL1, CTNNA1, CCDC198, TSHZ3, SHISAL2B, PSKH2, C16orf82, MAGED2, GFRA3, OCA2, GPR37L1, ZZZ3, MBNL3, TMEM181, COL1A2, SHTN1, PFDN4, MAGI3, TMPRSS11E, GPR39, SMAD7, BAMBI, TTC29, ADH1B, KCNK9, TECRL, SORBS1, CLEC19A, TNP1, RAB11FIP4, SLC6A6, TMEM165, SPATA7, ZNF611, MAGEC2, CACNA2D3, SMARCA1, TAS2R1, TACC1, TACC2, LYRM9, ZBTB10, NECAB1, SLC5A12, CERKL, IER5L, ZNF775, P2RY1, MTMR12, TCF7, TIMM21, RUVBL1, PAM, PLEKHA6, SHISA6, BDNF, ZKSCAN2, PRRC1, GADD45A, OSBPL5, SPATA31G1, CARMIL1, ZNF507, TRIM8, EHHADH, ARHGAP21, SOX17, CLVS1, FGF16, GCM1, NHLH2, KCNE1, RUNX1, EEF1D, MUC19, PTEN, CTDSP2, CLDN23, GABRB3, ALX1, GK, CLINT1, AXDND1, SLCO4C1, VGLL4, GRK2, DNAAF10, CRBN, EVA1C, SMAD3, SCNN1A, APOA4, RAB12, EPHA4, OR6K6, ZFR, DISP3, DMBT1, TSEN15, TRMU, TMEM254, EML4, THADA, OR6V1, BCL9, RUNX2, ERCC6L2, PIM1, CRB2, PHOSPHO1, PPP2R2C, LGR5, SLC25A28, GALNT10, ACVR2A, CDK5RAP2, NOL4L, TEKTL1, ACP3, PPP1R2B, RGMB, ST8SIA1, RANBP3, NMBR, GATA5, CDK5R1, TMEM132E, TMEM135, WDR27, SRSF1, SGK1, MRPS30, POFUT3, CYB5D2, INPP4A, MDFI, ANK2, JARID2, CPXM1, CAPN14, PDLIM4, EGLN3, HMGA2, DDX10, SULF1, CHST15, NELFCD, MICAL1, SOX14, FLVCR1, OTX2, SLC27A6, PAAF1, LRP12, CRISP1, KLK1, MLLT10, TNC, IL12RB2, FRMPD4, TAC4, PRELID2, ACVR2B, RGMA, FAM171B, NEU3, SGPP1, SLC3A2, MESP1, SLC2A14, SYT16, TNS4, RAB11FIP3, TBC1D32, GPM6A, ZP4, PAPPA, EIF4E, ZBTB17, CRABP2, FLRT3, ZC3H12C, PHF3, FUT9, FLNB, SIPA1L2, GSE1, CDKN2AIP, SCARB1, PFKFB3, C6orf141, TNIK, QSOX1, ANXA6, EVPL, ARHGEF28, ALDH1A3, MCFD2, SAMD5, SCRT2, RBBP6, RAB11FIP1, EIF2B4, TRIM42, SPATS1, TMEM161A, TFB1M, SDC4, SH3BGRL2, MMP15, CA5B, FHDC1, MSX1, NBEA, CALN1, ZNF563, TMEM59L, C4BPA, FBXW11, BTN2A2, TSGA10, DCD, MSL3, GLI2, SPATA13, ARPC2, FAM3B, RTTN, FH, NCOA3, SYT1, TNFRSF19, MACO1, CLDN2, DACH1, AXIN2, KLHL29, LRRTM1, CDH4, BHLHA9, NOL4, GAP43, INHBA, SYNDIG1L, CDK6, DPRX, SLC44A1, PDGFRB, PACC1, NR4A1, WNT8B, CSF1R, KIF5C, SMIM13, LRRC8D, CLTA, RNF19B, SYT10, TTC8, RNASE1, MFGE8, CNTNAP5, RCC2, MIXL1, MEAK7, SLC7A14, SLAMF8, KANK1, RHOBTB3, KCNU1, PHLDA1, TOB2, TBX3, ARAP1, CHN2, GOLGA7B, NPFFR2, FAM89A, CLEC3A, HILPDA, SCN10A, ATP11B, PLPP7, SLC4A8, PSMA1, TENM2, RIT2, STXBP2, CECR2, LIFR, BCAS1, ZMIZ1, WNT11, RAP1GAP, ZNF385A, ANGPT1, LARGE1, OLFM4, LRRN1, TRAF4, MAP3K8, SYBU, PABPC4L, SPRY1, CHMP1B, CDH7, LAIR1, LRMDA, RASGRP3, STARD3NL, HAUS8, FAM228A, DCAF4L2, SLC71A1, KAZN, BIK, PDLIM5, MSX2, SCG2, ORAI2, COLEC10, PDZRN3, CABLES1, CADPS, URM1, SLC25A44, CABIN1, CDIN1, PPP1R2C, FGF18, SPDEF, PTCHD1, PAX7, ITGA6, ZNF219, LUZP2, ETNPPL, MAPK4, GUK1, NCOA6, TSPAN8, TRIB1, TMEM132D, MINAR1, CTSO, DOK5, EOGT, ZFHX3, GATB, TMCC3, MEP1A, DYNC1I1, JADE1, KRTDAP, SCN5A, GABRP, KCNH7, EGFLAM, PCMTD2, VCX2, LMCD1, LIG4, RASGEF1B, RNGTT, DEPTOR, RSRC1, TRMT44, SRC, AHDC1, IST1, LAMA3, TAFA2, PPP2R2A, ZNF503, MED13, IGDCC3, THNSL2, TCF3, GAB1, RTCB, PAGE1, TMEM167A, SIX1, SLC45A3, SLC38A8, RRBP1, MTUS1, WASHC3, FZD8, MEP1B, CCNK, ARHGAP18, LMNTD1, ETV4, EOMES, FBLN1, RBM20, COL11A1, HYI, CDC50B, ARL14EP, SUCNR1, FAM9B, GOSR2, ZNRF3, ZNF764, CDH2, HS6ST1, SEC24B, RAB28, DMXL1, RGS5, WDR64, PIGU, GRM5, AMOTL1, EPRS1, FAM167A, TLE3, ADRA2C, ZNF823, PSMA6, PRKX, IMPG2, HAPLN1, CST6, ARL4A, SKOR1, ZDHHC6, DPEP1, WSCD2, TPGS1, PALM2AKAP2, H4C16, TPK1, KCNG1, KRR1, DUSP4, CWF19L2, HIPK1, ATP1A1, UBE2D2, TMEM164, CSNK1A1, SLAMF1, TEAD1, NOTUM, HHLA2, ATOH8, FBXO33, PARP11, UGT1A4, CPXCR1, CHST6, CFAP61, CCDC57, ZNF827, APBA2, RAB20, ARPP19, WNT3, SLC9A9, BMP2, FIBIN, BCOR, LRRC3B, CPZ, PRR16, MED1, IL10, CRIPTO, PSMD9, MGST1, EPHA2, UNC5D, PEMT, ST3GAL4, SRARP, AOPEP, OGDH, DUSP6, NPAS1, IFI6, CGNL1, OPCML, ADRB2, PXDN, CCNG1, EVX1, TMED7-TICAM2, LRRC66, PMCH, DNTT, DNAJA2, LEKR1, C4orf33, NXPH1, PARVA, COL5A2, ZNF423, KDM1B, RNASE9, SLC6A7, PDHA2, MSGN1, LGALS12, RAB11FIP2, WDR75, C8orf58, FGFR2, SUSD1, SH2B2, ARB2A, ADGRL2, BEND5, CER1, ZIC4, LIN28A, AFM, HELB, FUNDC2, LGALS8, SORCS1, STXBP6, EML1, NDUFAF5, ME1, MC1R, HS3ST2, ALDH1A2, DTL, SH2D6, PAQR8, RGS17, PARD3, LHX8, CD82, JAK1, PPM1H, C10orf120, PRICKLE1, EEA1, TSPAN11, HNRNPA3, GLRX3, CCZ1B, ICOS, PUM1, FMN1, RRAGC, HMGB1, DAZL, RARB, ERVV-1, MRPL3, TMEM225, SLC6A1, EVC, MRAP, WDFY2, GSG1L2, IQGAP2, YAF2, RPE65, PLXNA2, SH3PXD2A, LHX4, SEMA6D, NSMAF, FDX1, PATJ, DMRT1, LRRC4C, ZNF441, IGFBP7, DACH2, LRRC8C, NOG, KDM6B, NKAIN2, RANBP3L, BICD1, B3GNT2, RGL4, ADGRL1, C10orf105, TP53INP2, SFRP5, MAD2L2, PAQR7, SP8, JCAD, ADNP, FCRLB, SAG, DMD, ANKRD46, LIN54, TP63, COLEC12, PAPSS2, ASIC2, RCHY1, MTMR2, ACKR3, DARS1, ALPL, NAA30, PDE4D, RPH3A, GALNT17, ATF7IP2, UTS2, AJAP1, DGKB, NDST2, TSPAN5, DDIT4, RBM17, DYNC2H1, ZBTB20, C13orf42, RBFOX1, CHCHD6, SLC22A16, SLIT2, CCDC182, RESF1, DCAF12L1, SNRNP48, MYO5B, FAM124B, CACNG3, SLC2A3, ADCY8, COL5A1, CLGN, RAPGEF4, HIVEP1, TMEM218, TFAP2D, AMOTL2, METTL9, GATA3, EBF2, MAP9, HSPH1, ADAM28, CDH8, LRP1B, PPP4R2, ELAPOR2, SPTAN1, RBBP8NL, RIN3, COL21A1, TMEM72, LHFPL4, SHANK2, BTAF1, NDNF, TNFRSF9, DKK4, ANGPT2, KRT35, MRPS23, UBP1, TIPE3, LRRN2, SLC41A3, FABP5, SUGP2, LRFN2, POC1B, POU5F1B, PAMR1, DMAC1, AP3M1, GABRG2, NDST1, SEZ6L, RYR2, CYRIA, VMA21, SLC30A1, SIM1, TEX51, PSMB1, RASL11B, MEIS2, C19orf25, SOX2, LRATD1, ZNF804A, NELL2, DST, DNAH6, LCORL, REV1, SP6, PMAIP1, CADM1, VSNL1, NEBL, RPE, FOXO6, DENND1A, VEGFA, ZNF608, FSCN1, FAM241A, FGFRL1, LEF1, PPID, NOS2, HIGD1A, ABCA4, CCDC196, BMPR1B, LAMP3, CDH22, FZD5, TLE6, KLHL1, EPHA3, NTMT1, ZFPM2, RELN, DOCK8, TNFSF15, PCDH19, TOB1, ATXN7, KCNN2, MGST2, WWOX, TVP23A, STX18, TMX4, BACH2, LIF, SALL3, ANKRD22, MOK, ZNF804B, DMRTA1, ZDHHC17, GLDC, QPCT, LRRC42, GPR26, CC2D2B, PIK3C2A, ZIC3, AGTRAP, MRPL15, NFE2, CHSY1, USPL1, CTNNB1, SERPINE2, RAD51B, FZD7, TNFSF11, RHBDL2, COL4A6, TOM1L1, ZCCHC7, APOL3, NTRK2, CHST11, SPRY2, LRRTM4, RD3, KIF26B, PABPC5, TRIM24, SP5, MTRES1, SERINC3, WLS, PAPSS1, NRCAM, CACNA2D1, SNCAIP, SULF2, CA11, INHBB, MEF2C, THOC1, B4GALNT2, TMEM158, ANGPTL2, RNF24, NRP2, SLC2A4, TMEM65, MIOS, MAP1B, DUSP16, BRINP3, DAB2IP, MMP16, GLI3, CCND1, FGGY, OR10AD1, SNX16, CLEC3B, CACHD1, MYH11, TUBB2B, SMIM3, SPAG17, NR2C1, HMGB4, ZKSCAN5, MYO18A, SKAP2, NEUROD2, ELMO1, PRDM1, DACT2, ERAP2, UGT2A3, TIAM1, CUEDC2, MSANTD1, PRKCE, BMP5, ALK, COL27A1, SCRG1, SLC1A7, ENTHD1, ITGA4, DENND4C, SLC1A2, SLC4A2, ADAMTS17, FAT3, OLIG3, DDX18, RHOB, WNT2B, GREB1, IFNG, TCF20, IL22RA1, TAAR8, PET117, HS3ST3A1, TSPAN18, HS3ST1, RIC1, BANF2, FHIT, HAS3, ITGA9, A4GALT, GAS2L1, KLF5, METAP2, USP25, FAM170A, PLEKHA5, RAP1GDS1, TTLL5, FBP1, ARMH4, CNGA3, GAD1, LGI1, PCSK2, CDCA7L, B3GAT2, KDR, HABP2, MBL2, CD244, ITGA1, PYGO1, CDKN2B, RFK, GTPBP10, TLK2, NCAM1, KLHDC10, PLAUR, SCML4, ZNF703, TRABD2B, ETS1, FSHR, DNAH5, FAM174B, CFAP299, AFF3, RP1, PARL, KHDRBS3, MYRFL, HACE1, C1orf87, LHFPL3, DAPL1, GHSR, MAP1LC3C, UNC79, MAML1, SMIM23, SHQ1, BAHCC1, FAM184A, PMFBP1, MYBPH, ISM2, AMELY, TIMP3, DYNAP, LDLRAD3, VENTX, HTR2A, ST6GAL2, SSR2, GJA5, GFPT2, SVIL, PRTG, GNG2, SEMA3C, DIPK2B, SLC2A11, PLEKHA2, CDKN3, FST, NRP1, DTNBP1, DAAM1, HOPX, GPRIN3, CCDC174, MACF1, DCAF13, MS4A2, TENT5A, TRPS1, ALDH1A1, GRIK1, GNPDA2, ZC3HAV1, BCHE, WARS2, TLR5, TRIOBP, NMUR2, CNDP2, ZSWIM6, SESN3, CRHR1, PAX2, NAF1, DGKD, CPD, SSBP2, PRDX2, NDFIP1, EYA1, SRD5A3, IFNAR2, TCF7L2, VAMP8, SLC39A10, RBPJ, TRABD2A, BNIP3, NKD1, SLC30A8, DAOA, NDUFC2-KCTD14, NXNL2, APCDD1, MYO1B, C18orf63, SPATA18, PRSS48, KCNH5, RIOX2, TRIL, KEL, SORL1, HEXIM2, BMPER, FGF19, FKBP5, GATA4, TTN, COL18A1, AFP, PRMT2IP, DKK1, MTF2, NREP, SMPDL3A, SREBF1, VSIG8, CLDN18, DCC, LZTS1, SPACA3, FAM222A, LYRM4, MFAP3, PRAG1, TDRD7, APOB, SOX12, RSU1, CCDC59, RASGRP1, LMX1B, CAPN11, NCOR2, GARIN6, PDCD6IP, NTM, PDK4, ABTB2, RGS18, TRPC7, PPP2R5A, TOMM20, TRIM44, EMSY, WSCD1, SCD, HSPA4, PDE11A, PDE3A, PIK3C2B, COL10A1, PTPRG, SATB2, IGSF21, ACTR1B, NECTIN1, HSPG2, PIRT, ZNF18, NPAS3, SDK1, CDX2, SH3RF1, DUS2, SALL1, ATXN7L1, MAPK13, PALMD, CD226, ACTR3, COMMD7, LBR, FIGNL1, LRRN4, IQSEC1, TLE2, SMIM12, KDM2B, FAXC, TMEM38B, CLIC4, ENPEP, NTPCR, RPS27, LHFPL2, SND1, ZNF638, ST8SIA2, MCHR1, CIROP, GPR161, MAPK14, FBXL17, ZNF395, ALPK2, SULT1E1, E2F7, FBXL19, SH2B3, VDAC2, CABP7, PODXL, PROM1, TXLNA, MMD, CRHBP, KLF12, SAYSD1, TNS3, CCDC90B, FRMD6, SLC2A1
